Gene lists read by software from the paper's tables and supplementary files (Rummagene). Names were converted to human gene symbols, whatever the organism studied; row order is not kept.

Genes (9): B2M CAT HPRT1 NFE2L2 NFKB1 RELA RPL37A RPS18 SOD1
Column: antioxidants-12-01676.nxml--Gene

Paper: PMC10525972
